Gene lists read by software from the paper's tables and supplementary files (Rummagene). Names were converted to human gene symbols, whatever the organism studied; row order is not kept.

Genes (12): DDX18, DDX47, DDX50, DDX52, FPGS, GCH1, MTFMT, MTHFD1, RAD54B, SETX, SMARCA2, SMARCA5
Column: v1.xml-Table_1-Gene_name

Genes (23): ASCC3, ATIC, ATP13A2, DDX18, DDX23, DDX52, DDX54, DDX56, DHFR, FBH1, GART, GCH1, IFIH1, MTFMT, MTHFD2, MTR, PTS, RUVBL2, SETX, SMARCA2, SMARCA5, SNRNP200, TYMS
Column: v1.xml-Table_2-Gene

Genes (9): ATP13A2, DDX52, FPGS, IFIH1, RUVBL2, SETX, SMARCA2, SMARCA5, SNRNP200
Column: v1.xml-Table_3-Transcript_cluster_gene

Genes (6): CAMTA1, FTO, IFIH1, NRCAM, RUVBL2, TCF7L1
Column: v1.xml-Table_3-SNP_gene

Paper: PMC2709842
